Paper: PMC4198696
Gene lists read by software from the paper's tables and supplementary files (Rummagene). Names were converted to human gene symbols, whatever the organism studied; row order is not kept.

Column: mmc1.xlsx-KinasePanel-Kinase_Profiling_Report_for
Caption: Supplemental data
Genes (182): ABL1, AKT1, AKT2, AKT3, ALK, ARAF, AXL, BLK, BMPR2, BRAF, BRSK1, BRSK2, BTK, CAMK4, CAMKK1, CAMKK2, CDC42BPG, CHEK1, CHEK2, CLK1, CLK2, CLK3, CLK4, CSF1R, CSK, CSNK1G2, DAPK1, DAPK2, DCLK1, DCLK2, DDR1, DDR2, DMPK, DSTYK, DYRK1B, DYRK2, DYRK3, DYRK4, EGFR, EPHA1, EPHA2, EPHA3, EPHA4, EPHA5, EPHA6, EPHA7, EPHA8, EPHB1, EPHB2, EPHB3, EPHB4, FER, FGFR1, FGFR2, FGFR3, FGFR4, FGR, FLT3, FYN, GRK1, GRK2, GRK3, GRK4, GRK5, GRK6, GRK7, HCK, HIPK1, HIPK2, HIPK3, HIPK4, IGF1R, INSR, IRAK1, IRAK4, ITK, JAK1, JAK2, JAK3, LATS1, LATS2, LCK, LIMK1, LRRK2, LYN, MAP2K1, MAP2K2, MAP2K4, MAP2K6, MAP3K1, MAP3K2, MAP3K3, MAPK10, MAPK3, MAPK8, MAPK9, MAPKAPK2, MAPKAPK3, MARK1, MARK3, MARK4, MELK, MKNK1, MKNK2, MUSK, MYLK3, NEK1, NEK11, NEK2, NEK3, NEK4, NEK6, NEK7, NEK9, NLK, NTRK1, NTRK2, NTRK3, PAK1, PAK2, PAK3, PAK4, PAK5, PAK6, PASK, PIM1, PIM2, PIM3, PLK1, PLK2, PLK3, PRKX, PTK2B, PTK6, RAF1, RET, RIPK2, RIPK3, ROCK1, ROCK2, RPS6KA1, RPS6KA2, RPS6KA3, RPS6KA6, SGK1, SGK2, SIK1, SIK2, SRMS, SRPK1, SRPK2, STK11, STK16, STK26, STK33, SYK, TAOK1, TBK1, TEC, TESK1, TGFBR2, TLK1, TLK2, TNIK, TNK1, TNK2, TSSK2, TTBK1, TTBK2, TTK, TXK, TYK2, ULK1, ULK2, ULK3, VRK1, VRK2, WEE1, WNK1, WNK2, WNK3, ZAP70
